Gene lists read by software from the paper's tables and supplementary files (Rummagene). Names were converted to human gene symbols, whatever the organism studied; row order is not kept.

Genes (1463): FAM228A SLIRP MRPS33 RPS6KA3 RBPMS VGLL3 ZNF486 RNF157 KLHL36 NIT1 CCDC66 KCNJ5 DDX59 LIAS GTF2H2C RGMA LAMA4 VPS28 LEKR1 HIPK2 TTPAL CHPT1 C6orf132 WDR59 ERCC6L2 PLA2R1 FADS6 SPG7 CLN3 YAF2 AFF1 MAN2B2 EMC3 KMT2C ABI2 INTS3 CREB3L2 SLC30A3 GPR155 TOR1AIP2 BPNT2 NFAM1 C3orf62 FAM227A COPS7B TINCR ZNF26 PEAK1 CDK13 NFAT5 RTRAF CCDC9B MAPK1 TNFSF10 TMEM130 TMEM200C ZNF808 SLC19A1 DNM1 NEDD4L CCZ1 GDPGP1 KREMEN1 MCPH1 CCDC69 MRPL57 TUT4 ETS1 LSM11 TMPRSS11B SLC38A7 MYO10 SPOCK2 TRIM73 SWSAP1 ZNF461 CCDC88C ARL9 SYT16 FAM9C ACSS1 NMT1 WIPF2 FEM1A SCN1A ARHGAP39 NSUN7 DSTN RBM5 DDI2 PFAS PDCD7 DDHD1 ZNF544 HYCC1 ATG4A PGPEP1 CIBAR1 ARGFX SLFN12L CASP14 POLR2J3 DCAF7 GATAD1 TGFBRAP1 ZNG1A RPL28 FBXL18 MREG PPM1L DISP2 DNAJC21 PTPRJ CCNYL1 SPRING1 ZNF385D DRP2 CD38 KIF24 RAB3B CARD19 FBXO6 ZC3H12D ESCO2 RSL1D1 ZNF226 CASP9 ADAMTS4 NWD1 LMTK2 PMF1 WHR1 PRKN PGBD5 QRFPR ZNF496 GRK4 KCMF1 OSGEP METTL6 ASL SYAP1 OR3A3 BCAR1 RAP1GAP SPAG9 MACC1 SKA1 PUS10 PROB1 ZNF124 IL12B SLC25A12 ALX4 SLC31A1 EFCAB11 TRPM8 TRIM11 A1CF ANAPC16 FYTTD1 NQO2 SLC66A1 TM7SF3 PODNL1 TRIM59 ATMIN ARMC9 LIPG NME6 IYD FAM193A IL17RA METTL8 ENPP1 ZNF587 UGGT1 NOP9 ZNF207 VASH1 ZKSCAN1 SPATA6L SYT15 NSMF ESYT2 ATRNL1 MPPED2 DDX10 USP8 ZBED11 ZNF417 MED29 ZNF91 DPYSL5 MRPL42 FMN1 KY CHRNA5 GPR61 SLC25A33 ILDR1 FAABTP NUP93 WNT2B SH3PXD2B CREG1 FAM86B1 OXA1L GAA KIAA1191 DOT1L GDNF TCAIM VRK3 LBH C2orf15 RUSF1 APOBEC3A MYL3 GK5 TF ZNF8 ABCB11 ICAM4 FAM186A TCF7 KIF13A CLK3 SLC35E3 LRRC57 ZNF121 RC3H2 FAM161A VMA12 AAMDC ST8SIA6 SYNGR1 ZNF397 ALS2CL ASB11 ANKRD9 FBXL17 DIP2A TTL DCP2 BOD1L1 SLC28A2 CDHR3 PGM2L1 OR3A2 LGSN POC1B-GALNT4 CARF ITGA11 ZNF445 CERS2 PLCXD3 SMAGP ANKRD65 SPEF2 NRDE2 FAM131B GFOD2 NLRP10 LRCH3 SPTB NDRG4 PPARGC1B QRSL1 LRPAP1 IREB2 MTRFR GRIN1 ZNF888 NDUFA11 FYRD1 BRCC3 OLA1 PLB1 TMED3 FAM241A CYB561 CEP135 SNTB2 EID2B GPATCH2L NBEAL1 GSS JRK ZNF791 GNL1 PANK3 ZNF844 ZMAT3 MTAP ZNF500 AMBN SMU1 SLC4A1 LRRC1 CD82 MXD3 MIGA1 ZNF74 SULT2A1 DDX51 RRP7A RAB3IP ZNF316 TRAPPC6A KIAA0513 DNASE1L3 GNL3L MED27 RIPOR2 MYH11 NEK8 HADH GNE ATCAY TAS2R4 B3GNT3 DESI1 CLN8 KLHL7 AGFG2 RNF213 PRDM4 DTWD2 CLDN6 UBE2G2 GIN1 MINK1 RHBG BCDIN3D NKAIN1 MOCOS EMCN C5AR2 APOL3 ATP6V1D TMEM132A FKBP3 HSPA4L SDCCAG8 THAP8 SMAD2 SLC2A11 PRDM1 SMARCC2 CEP152 DIXDC1 TUBD1 ARSK EXO5 DCUN1D3 STX7 EDRF1 IRGQ MTG2 GMPS SPCS1 SYT2 EEF1AKMT2 LRRC56 MCTS1 CNGB1 HACD3 GEMIN6 ZNF43 GPALPP1 TRIM56 SREK1IP1 XKR7 RLIM SLC5A3 AAK1 TMEM17 TRRAP SLC16A7 CDK18 MAP3K15 MTFR1L SEMA3E TMEM14B SNAP29 SIGLEC10 TGOLN2 LILRA2 MIMS2 SPIB KRT17 PSMA2 FAM153A PPP1R3B MICAL3 WSCD1 GGPS1 TRAF3IP2 BRPF3 ALDH18A1 VPS35L RFWD3 SZRD1 VN1R1 MIPOL1 PTCH1 USP15 C18orf32 SPPL2B DNAJC24 SPIRE2 FBXW2 SLC2A5 ZNF829 PGAP1 KLC1 PET100 TREH RPS23 TXNDC15 CD33 ZNF773 ZIM3 ADAM11 CCL5 ITPKB BLOC1S5 HNRNPA3 NPTXR FDXR SRRM4 ZNF114 KCNK3 GINS4 HIVEP1 SLC12A5 POLR1A KIF1B GPATCH11 AGO3 SLC19A3 TNRC6A COPA PGAM5 CFAP221 SYN3 MDFIC ERCC4 BLZF1 CYB561D1 EEIG1 CINP OGFOD3 CCDC3 ENTPD4 KMT2A LRRC28 EIF3I DYNC1H1 HOOK3 BCAS4 DEPP1 CCDC40 CISH TMEM184A SART1 NABP1 TEP1 HSBP1 ATXN3 PCYOX1 QSOX1 DDX56 CD300LD TIPE1 OR10H5 PDE4A ZNF549 PTK6 C2CD2L IPO9 CADM1 GFAP TENM4 KLHDC7A RAD23B TYW5 LASP1NB C19orf12 ZNF699 ISY1 MINDY2 NMD3 SRCIN1 DNAJC2 SDC4 SZT2 GALM KATNBL1 GPR26 RGL3 KCNC4 FBXO48 ENTPD1 PPP1R9B AP1M1 RFC2 PRKCE ZNF275 PAICS DDX19A PNPLA8 RNF115 SF3A3 KCNC1 SHISA9 LZIC LAIR1 TMEM213 POLD4 PSMC1 CCDC186 MIEF2 CTCFL TRMT10B ZNF629 APTX STT3A POU6F1 PLEKHB2 ATM GALNT4 PTAFR PALM2AKAP2 CALU SMARCA4 TIGAR OR6C75 MCUR1 SNX2 ZYG11B TNFAIP8 SLC37A4 MAP6D1 DHTKD1 RMND5A CLDN19 TMEM106B PPARG GALNT6 SRP19 ERLIN2 MGAT1 GATD1 PCCA OSBPL10 MTMR9 CDH23 SLC45A3 SMIM33 CYP46A1 CCZ1B PLA2G6 REL MMP19 TMCO6 TMC7 GALK1 DSG3 IRF5 SYT11 UBA2 IDO1 ALPP CHD1L RASD2 GALR1 LYRM7 MUC16 ABHD12B SOX6 CNPY4 SIRPB2 POLA1 TMSB15C SYTL3 ZNF346 NF2 RPAP1 KLHDC2 PSMG4 PTPN14 FAHD1 XPNPEP3 ABCD1 KANK2 ZNF285 CIMIP5 PRELP CLMN DSTYK ABCF2 RSU1 ZFYVE16 SERINC1 EPHB4 SCN5A CTXND1 PCDH11Y HPCAL1 NECTIN2 CUTA ZNF71 CMBL H6PD LINGO1 PPP2R1B AKR7L CLEC19A CLNK CPM ZC3H8 OSBPL6 PPIE SPATS2 NYAP2 CFAP92 PLEKHD1 RPS15A EPN1 PIWIL2 SLC60A2 MSL3 TNRC6B DNAJB7 STIMATE CRPPA ICA1 MNAT1 SFXN5 ZBTB8A ZNF517 OTUB2 RNASEH1 SCRN1 GIGYF1 EXOSC6 MGRN1 ANKRD16 TSPAN14 NSUN4 RRP1B L1TD1 SARM1 UBXN2A ZDHHC3 DBT TKFC SPPL2A DIPK2B MED6 KCNAB3 DENND4C DNAJC15 BSND C10orf53 PCNX4 CYP20A1 OR10H1 TPRG1L RNF43 GOSR1 MYPN PAFAH1B2 WTIP BPIFB1 BLTP3A HSD17B2 TRPM3 SGTB HINT3 ADGRE2 ENAH CHMP4C COA8 USE1 MRPS25 THEM4 LRAT PRRT3 ZNF785 DDX52 RCE1 SLC35A3 LAX1 NCBP3 PTDSS1 SYNPO2L TFCP2L1 ARHGEF6 TMEM33 POMGNT1 APOC4 DNAAF19 CIITA ZMYM5 ZFYVE26 SLC35F5 ZNF70 TPT1 ATP11A ZNFX1 ALDH7A1 PPP2CA TNFRSF9 MLXIP OR5H14 ZNF611 PTBP3 DHODH IFT22 DCTN5 TLCD2 UTP14C LPP ATP8B2 SLC4A8 CAVIN4 FARP2 ACSBG1 AIF1L GATC OR6Y1 GLI2 ERGIC1 CCDC142 USP14 FHL2 ADGRG5 SANBR ACER3 MARCHF7 TRMT2B KCNJ12 IL1RAP TMC6 BCAS3 APLN MPND NARF XIAP PGF GANAB ALG11 DGKH ANKRD30B FNDC3A PPP1R12B GRK3 SCAMP1 EEF2KMT UEVLD FXN TRAPPC5 NAPRT TMEM156 WDFY2 PTPRE SV2B FKBP14 IFFO1 KIAA1143 TXLNA OR1I1 SCN11A CKAP2L CD226 BKGD DFFA KDM4B RAB27A CWC25 TMEM120B GNB5 NAGK NICN1 HSPA12B ARL11 KCNE3 ZNF606 PDE11A AARS2 CENPL ATAD3C IKBIP AP3S2 FHAD1 COPS7A UNKL MSRB3 ABHD18 ZNF674 SERPINB10 EXT2 SMPD4 CD74 ERN2 BEND7 STX17 ARHGAP26 AMT DENND1C KIDINS220 CAV2 TRIM67 DDOST PLEKHA1 AHSA1 SRGAP1 PLXDC2 SH3TC1 CHST12 PCDH9 COLEC12 SLC39A3 SPRED2 TRIM72 SRARP NIT2 RSPH3 FSD1L NCAPD2 WSB1 ZNF891 CPLX2 KIAA0930 KLRD1 FLOT2 HTR2A DAB2IP POU5F2 IHO1 GPN2 RPP14 CMC2 CEP250 UQCRB C2orf68 ZBP1 AFG2A CEP126 MALT1 BMPR2 MED28 NDUFS1 TMEM108 DNAH14 KRI1 SUGP2 VPS37B ANGPTL2 EMC10 ZNF566 CCDC125 HUWE1 ALDH5A1 AMD1 ST6GALNAC6 LMTK1 SCO1 SLC26A1 SMG1 SBK1 ADAM8 SLF2 SMYD4 YWHAE RPP25 WNT7A RASA2 FAM78A CD8A PIGN ACACB RASAL2 ANGPT4 CLCN5 TP73 TRHDE TERF2 CHAF1B DLG5 TRIOBP ACOT4 ZFP82 ELAPOR1 ORAI2 UBN2 CNOT4 CNR2 IL12RB2 GULP1 UNC13D ALKBH4 MEIOC GRM1 DBF4 TTC23 IQCE ABHD14A-ACY1 ZNF320 RUNX3 MAS1 NGRN ANKRD62 TRUB2 CPT1A EXOG SEC24B NEK9 RPS6KA5 GTF2F1 FKTN TNFRSF10D RTL10 BCAS1 C14orf119 KLB ESRP2 GARRE1 ABCB5 LRP10 ANGPT2 TMEM127 KNL1 CYB5R5 TRAM2 DIAPH1 COX19 ACOX1 TMOD2 ZNF682 IDH2 CAPZA2 TYRO3 LAMP2 RPRD1B C17orf75 PPIL6 TTC7B LCMT2 CNKSR3 KCNK6 CFAP298 PAQR5 COMMD9 SLC9D1 TSR1 UTP23 RNF41 CCDC80 TSPAN31 COL27A1 AOPEP KIAA1549 CHST3 GINM1 TTF2 TMEM210 CEP89 AICDA SUV39H2 SYNE1 AGMO GDE1 RIMKLA INTS7 CNNM1 SRGAP2 MON1B CFAP298-TCP10L PCDHGB6 BTD CHM RILPL2 RND2 ZNF93 NDST1 DNAAF8 LHFPL5 KCNS1 ACO1 SLC25A16 CHDH SCAI DPY19L4 SEC23A NEU1 ZC3H10 AK2 PPARA PRORP FAM120AOS ZNF774 PRXL2A ZNF514 ABCB8 LCTL ITGAL MEGF6 RBM3 LDLR SGPP2 PDE2A SPTBN4 ZNF639 MAGI2 DOCK7 POLR3D EVL LY6H FOXN1 CEP70 NFKBID PIGG PAAF1 ERAP2 IFITM10 HBG2 CEP68 MICOS10 CHRNA4 MPLKIP TIMM50 EXOC3L1 CNTNAP2 NAT16 SURF6 BORCS5 GTF2H2 SYNRG DDHD2 CSNK1A1 CTH INO80E JMJD6 MRPL4 KRT13 PPM1F ZKSCAN8 PDCD6 HINFP CDYL2 MGST3 RBM33 DAPK2 TNFRSF13C BLM NCBP1 FBXO3 ZNF605 CDCA5 ZNF709 GGT6 BLOC1S6 OLAH ACY1 TNFRSF1B RABL6 PHF6 SSU72 RHBDD2 DGKE NPFFR1 TNC ASRGL1 CAMKMT WNK4 ARSG RUNDC1 EXOC6B PALLD AP4M1 FBLIM1 IRAK1 DCTN1 EIF4H ZNF483 ZNF696 RALY TSPAN11 TRIM40 YIPF5 NDUFB6 LRIG3 CELF5 SOHLH1 CREB1 FUT4 SSH1 MCOLN2 KCNN3 AKNA SBNO1 IGFBPL1 PLBD2 IVD FARP1 DIS3L COL4A1 MAP3K12 BCCIP CHFR FAM177A1 SLC14A2 SUGT1 ZNF7 MECR NELFB ZNF790 CC2D2A PTGR1 CEP43 MED11 ZNF626 TBCK ZFR2 STAT3 PDE10A PDK3 SLC16A12 UBIAD1 GVQW3 CIAO2B ZNF425 TLR6 ADSL PRLHR ZNF454 SHISA6 TRAPPC4 SPN CDHR5 CUEDC1 MSH3 SLC43A2 NLN PLEKHO2 PMPCB MAP1A NDUFAF6 TBC1D15 SHROOM4 PAWR PCDHGA5 KRT40 PSMB2 PHLDB1 PARVA ALDH2 NEDD9 PCYT1A NDUFV3 CLSPN MAU2 ITPRIPL1 KCNMB1 ZNF382 EPB41L1 DNASE1 ERICH1 FAF2 ZNF724 IFNAR2 DTD1 HMG20A GABPB2 PHKG1 PIGM SLC33A1 CHMP7 DNAJC18 SH3RF2 SMIM47 MDM4 TRIM58 CACNA1D ZBTB25 L3MBTL4 PCBD2 SCIMP ZBTB8B DR1 AK5 POLH NOPCHAP1 FRMD8 LRRC32 ZNF793 OR7C1 UQCRC2 GUCA1B RARA CD164L2 SYT9 TPGS2 DNAAF3 RPS27L APCDD1 PHF24 NOL9 INAVA KAT7 HECW1 SCRG1 CD96 UBE2V2 OR4D9 SUMF1 CD276 RBSN CIZ1 SLC44A5 PIGX ANKEF1 TACC1 HGSNAT ZNF414 GMPPB STIP1 PCDHGA8 SP140L SFI1 GBP4 RSKR OR2A25 NMT2 MICOS13 TMEM92 COX6B2 ADPRHL1 CD84 TLR10 SRPRA ZNF845 PIAS2 NMNAT1 CDT1 CENPO TOP3A NFATC2IP LYN RNPC3 HSPA12A MRI1 KRT16 NAIF1 EIF2AK2 PGK1 RBM8A INPP4B RAB29 DRAXIN CCDC30 HAPLN3 ACYP2 MPV17L KCTD20 ATF6 FAM133B ABCE1 RIOX2 ZNF786 NDUFAF5 CAND1 TMBIM4 KIAA0408 ACSL6 CSNK1G1 KCNA7 ENPP7 GPD1 KDM2B MASP1 EIF2AK4 EIF3F ABL2 SOCS7 FBXL2 LRRC58 SF3B1 AMPD2 MYL9 FAM20B ZNF555 HBS1L SLC25A26 HIF1AN MTO1 TRIM8 NOM1 GABRG2 XYLB CCNB1IP1 DSEL EXOSC2 XKR5 DENND5B SLC4A5 SLC26A4 SNX24 PCDHGA6 MDN1 VSTM4 F2R HBG1 PEX13 ZNF264 L3MBTL1 IWS1 FAM53B H4C16 AK3 TRERF1 IZUMO2 CACNA1G PDPK1 NKAP ACP7 RPS20 KCNA1 PCK1 AFAP1L1 CD28 DEPDC4 NPHS1 XKR4 PPP1R3E CYB561A3 SLC12A6 TLDC2 TGFB1 PRRC2C ITPK1 KBTBD13 SYT14 FLVCR1 NIPAL2 PRSS27 TBC1D17 ARL10 ZNF283 RFFL TBC1D5 RNF170 GARIN1A KCNJ3 RPS6KL1 CTSD CORO2A EHMT1 OPA3 SDHC AGPAT3 REV3L SREBF1 DIMT1 CDK5R1 PCLAF TROAP ZNF556 CHTF8 HEATR3 FSD2 SULT1A1 LILRB3 LMOD3 STAM2 GRB2 ATP2A3 MTPAP PLEKHG3 UPK3B ZNF277 PLIN5 MAP3K11 OR10G3 SLC26A2 GDPD1 HASPIN E2F5 OR2T11 SLC38A3 SAMD8 NOS1 HES2 RSAD1 IRAK4 FOXRED1 MEMO1 BRI3BP SLC16A10 ST8SIA5 LDLRAD1 RALBP1 OR51M1 LIMS1 SEC14L6 TSPYL4 ZNF426 PLEKHA2 DNAJC22 HAUS3 IFIT3 BRIP1 GPR161 NLRP12 LRRC2 GLB1L LRRN4CL ODF2L ZNF37A ZNF726 SPATS2L CUL4A PLEKHG4B IQGAP1 CCBE1 CDIP1 RBM28 CWF19L1 PLXDC1 ZNF695 ITSN1 SVOP ZNF570 TFDP2 YIPF4 FBXO9 QTMAN TMEM269 MTHFR GSTM3 PANK1 QDPR RASA4 COA7 ARLN SULT1C2 HPS4 SUSD3 IRF1 MCAM POLR1C BTN3A2 BTNL3 PWWP3A EIF2B2 RPAP2 RNF14 GATAD2B TMEM41A
Column: media-9.xlsx-GENE_all-Ov_miRNA_EV_7
Caption: the total 64 miRNAs identified, 50 had targets commonly predicted by all three software (**Supplementary Table 7**)

Genes (1984): MAP3K7CL SAMHD1 MGME1 MUS81 IGFL3 DYRK1B DNAH14 TMEM213 RNF41 SH3PXD2A NKAIN2 SLC16A10 BPY2 SIDT2 MPC2 ZFAT HAP1 SKIC8 RAB11FIP4 PURB PRKAB2 MEF2C BNC1 SMG7 PRR11 PPARGC1B ABCC8 HIPK2 TXNDC15 LGR4 CIROZ LGR6 CHRND TNFRSF19 CALCOCO2 RALY IKBKG CUEDC1 FAXC LRRC36 THEM4 PSTPIP1 PAX5 SF3A3 ASRGL1 ZNF526 FAM124B RGMA PADI1 SMIM14 GDPD5 ICA1L CHMP7 CTNNA1 PPP2CA NEURL1 SLC4A8 MECP2 MED11 SASH3 GSTM2 MTMR3 LIPG ZNF70 CHDH ZDHHC18 NF2 PHC1 ZNF429 OAS1 USHBP1 SLC2A3 MYCL GSTM3 MLXIP PGK1 DHTKD1 GAS7 CINP PLIN5 PCDHA4 RPL15 PTCH1 CRAT CRX TCTA MBD1 SLC5A3 P2RY8 ETS1 KLHL18 SYNPO2L ST3GAL2 AKIRIN1 INF2 KCNC4 EXOSC2 MAT1A LBH RPAIN AMER3 MR1 RAD50 MRRF TTC7B STOM SAMD15 ZBTB37 FBN1 TRMT10B LMF1 SLC12A4 PAEP CNIH4 GNPTG FCHSD1 NPTXR RBM23 SCRG1 ZNF280B C3orf22 STRC MEX3A LILRA2 AP3S2 AKAP11 DHX30 NMT1 MYO15B SDC4 DCAF7 GLI2 TCF7L2 SMIM3 ACER3 DDHD2 KBTBD3 PAQR3 SYNPO EFNB1 PLCE1 XBP1 ADA2 CDCA8 SOX6 SIGLEC1 SCO1 SNX18 DOCK2 BLOC1S3 MNAT1 RBM15B ZKSCAN5 NUDCD2 CDK5RAP2 FAF1 GRIP2 SEC14L4 SPECC1L MSRB3 CHD1L B3GAT3 ZNF713 QARS1 ERGIC1 KLF7 PAXIP1 NANOG GPR3 ZDHHC15 NUP43 ADSL EPC1 INTS8 SLC4A3 DCBLD1 KDM3B SMPD4 ZNF773 CLCN5 GK5 CTRC TAF8 WSCD1 ZNF346 GTF2IRD1 MACF1 SH3RF2 ZNF821 CTIF UNC5D SLC24A2 ZNF714 XKRX DCTN1 CDKL2 MICB LGALS3 NAP1L1 RBM5 RPAP2 YARS1 DGKH OTUD1 MINK1 KAT7 ADSS1 CFAP36 CBX5 PPP5C GPR82 TRIM14 PLXNA1 RHBG ATRX PHF13 TANGO2 C6orf89 PHLDB1 ADGRG5 N4BP1 EPHB6 AGPAT5 ABHD14A-ACY1 ABCA2 ABCC6 ADCY5 DDX31 MIDEAS POFUT3 PDCD7 TMED3 HIC1 EFNB3 KREMEN1 RO60 WRAP53 ZBTB43 OGFOD3 GGT6 NOL12 CFAP68 RAP1A KRT8 SZRD1 DYNLRB1 EDRF1 GNL3L PPARD VPS18 PHF8 DCAF16 NUDT19 ZNF24 ANKRD13A PAIP2B SLC7A11 CYP11B1 CBFA2T3 RBFOX2 NPLOC4 CD276 STARD8 CAD TNRC6A SHISA5 SUFU POU2F3 TMEM107 MSL3 RABEPK CDK20 LYNX1 XYLT2 CFAP206 SERINC4 MYO1G CCR7 B3GNT4 HOOK3 TMEM134 SWAP70 MDM4 CNR2 IWS1 DCX ZBTB4 MPDU1 SCIMP EXOC8 ANKRD54 ALDH18A1 ESRP2 GINS4 PLEKHA5 CCDC33 YIPF4 ALDH1A2 CDH16 ZNF208 TGFBR2 KRT222 MCUR1 DCTN5 RNF20 CECR2 C10orf67 SGK3 CASP10 SACK1F NFIB CD96 CCDC68 ANKRD39 ADAMTS4 MOV10 HDGF THEM6 SRGAP2 ARHGEF3 SLC4A1 THBS3 PTPN9 SVOP ATF6 LYRM1 UBQLN4 BHMT2 NPAS4 TMED7 RHBDL3 SGSM1 AQP2 PKD1L2 SLC26A6 PSMA2 LYRM4 MED15 RAD54L2 EPOR SLC43A2 DDX25 FAABTP FGD3 RFT1 ZNF486 ISY1 UNC13C NBEAL1 TMEM139 SEC14L5 IQGAP3 CHST9 ACVRL1 ZNF264 HSPA12B SREBF2 DGKD NDUFS1 CD68 UBXN2A MFSD2B DNAJC15 ARHGAP11A CD47 KRTAP4-4 MGAT1 POLA1 ERBB2 CADM3 KIZ WIPF1 TNS1 ADCY1 USP42 WNK2 IFT46 RRP15 WDR19 MPIG6B ANKH ARHGEF40 PLEKHA1 CDK18 DGCR6 WDFY3 GRM2 ZKSCAN1 MCAM ORAI2 NHSL2 SEC63 NUP210 KNDC1 VPS41 BCAR1 NALF2 TEAD3 CST3 RAB11FIP1 ANKRD65 MLC1 CLCN6 ZNF26 TCEANC2 CWF19L1 KLC1 ZNF791 SLMAP NLRC3 MCMDC2 BPY2C MBD3 LTBP2 ZNF724 C22orf42 IL17RA CCNT1 TMEM184A LONRF2 MRPS16 TNFRSF9 AMBN AP1M1 CABP1 CLDN6 UNC13B SAR1B TRMT61A FKBP14 PLXNA3 GALK1 CPSF2 KDM5A BAZ2A CRCP DDX51 TLCD2 PLEKHM1 RAP1B SDCCAG8 CACNA1C VPS39 DIAPH1 ANKRD40 TRIM65 YWHAE MFSD8 RSL1D1 JMJD7-PLA2G4B WIZ MARK4 ENTPD1 PAIP1 OCIAD2 KMT2C ZKSCAN8 VWA5B1 MTHFR PTPN14 COA8 UGT1A1 GRK4 VMA12 TSPAN2 ALKBH6 MAP3K3 PBOV1 NMNAT1 IGSF6 MED29 SYT15 CIITA ALKBH4 RNF157 TMEM108 IRF5 BTN3A3 SMPDL3B ZBED1 TFDP2 NGLY1 GRM6 CDRT4 TSLIG2 RAP1GAP LUZP1 METTL2B MROH7 MMP24 SMUG1 P2RX7 NEDD4L GIGYF1 HSPA4L TMEM184B TRAF3IP2 DBT CTSB CSNK1G1 MRI1 PAAF1 ZNF570 GMPR2 STPG4 CFL2 TSC22D2 DNAJC10 GGA3 RFX8 LINGO1 MAST4 CIPC USP8 TMEM154 PROX1 HOXA10 NDST4 GSTA4 ADAMTS10 LDLRAD2 CACNB2 TRIM66 TMEM177 KNOP1 CREB5 FBXL12 C1orf226 SRF ACOT11 APBB2 TMEM132A RBL2 POLR3D COX18 SLC25A26 PRCC ZNF844 TSG101 SLC25A3 TMEM230 GMEB1 CD300E RNF8 SLAMF1 TRIM2 NOP9 ERBB4 RPP14 FZD9 RILPL1 ASL MMS19 ANAPC16 SCN8A TRUB2 CARD18 STX2 TOP3A SLC9A7 NIBAN3 AREL1 PRDM4 ARMC10 FAM161A VWC2L ADGRL3 KRT78 AP5M1 VPS35L LRG1 BSN LRP1 TMEM164 TXLNA HIF1AN LYPLA2 SPATA13 PRDM1 UBAP2 PGBD5 PROP1 PTGIS PLLP PTCD3 SULT4A1 HSBP1 WDR31 UBXN8 SLC44A5 NUDCD3 PNMA8A TTL SDHC WNK4 SCN1A ZNF558 APOBEC4 NCMAP NFKBID AGO1 ZBTB24 SLC7A1 APOL6 DLG2 PCDHB1 HEMK1 HS3ST1 RORC HOXA3 MAF1 TMEM67 EGLN1 ST18 KLHL7 PLA2G4F ZNF469 RIMS3 KIF14 SNX27 TBCK TMTC2 NOVA1 PHF12 CCDC120 DEF6 NRIP2 NFAT5 CLIC5 MUC4 TRIP11 CNDP2 ADAM33 SLC66A1 CHCHD5 GABBR1 SLC35F1 RGS6 NRL NCDN WTIP NECTIN1 FAM227A ALDH2 RBM8A PPP1R10 RASGEF1B KIF22 MAST3 IRS2 TSHZ3 BEAN1 MYH14 PTPRF RBPMS HSD17B2 TMEM39A ABHD18 SPSB1 MAP1A FUS ZNF593 EIF2AK2 SHROOM4 BNC2 SLC12A6 KLC4 RASGRF2 TMC5 SLC26A8 COA7 CCDC66 TMEM63A ADD2 CYP46A1 PEDS1 SIAH3 BLOC1S5 PAICS CYGB CYB561D1 SESTD1 LRRC8B RICTOR SSH1 SCN2B POLR3E PFKM ZNF500 TIPE1 TBC1D2B CAVIN4 PDE6A DDX54 KIAA0586 GDF7 ABCB9 TBC1D31 RPL37 TUBGCP6 TLE4 TUB CHST6 GTF2H5 PIGX PSMD3 UBE2S HMGCL ST8SIA3 COL27A1 ZNF880 IQCB1 ARMC9 PKD2L1 DBF4B CTNND2 EHD3 SGPL1 RSU1 LRRC2 SMIM12 STK10 LRRC57 ANGPT4 TRIM67 KIAA0930 GANAB PPCDC TEP1 PLK3 CLYBL IFT122 CHST5 PKP1 ZNF665 TNFRSF13C TLN2 MUC3A SERF2 TMEM255A MFSD11 WDR97 MICAL3 SLC13A1 DDX52 ANGEL1 COPS7A ZNF320 TMEM192 GNA12 ALG14 GORASP2 FYTTD1 SEC14L6 FOXRED2 PISD ACD NABP1 FANCC ORMDL1 GP5 EVL KRTAP10-1 IL17RD MKLN1 RAB5B UQCRC2 GDAP1 RTTN RRP1 TMEM233 WDR62 DNASE1 COL23A1 TRIM16 FOXL2NB NLRC5 C1orf198 HAUS2 TAS2R4 ATP6AP1 RTL10 BOLL CDR2L RPS6KA5 F11R NLE1 VPS53 PLEKHG4 WASF2 TMEM210 ZNF141 HOXC12 CNTNAP2 RPL7L1 TRIM7 POLR2J3 GLS2 SIN3A SMURF1 CACNB1 NPHP4 TAC3 CCNY CRK ZNF483 VMA22 PARP3 SLC67A2 CELSR3 EFHD1 RAB3B TSHR KCNS1 IRF1 MLLT6 DCHS1 LGALS9C FMNL3 IQCH CYB5D2 PXMP4 MRC2 TNFRSF1B ERF SIGLEC8 ALG13 HNRNPUL1 TMEM14B ZNF76 PPP2R2C ABI2 HAUS5 NUDC NAPA STC2 N4BP2L2 RPS6KA3 UNC5B CAMK2A PIEZO2 TNS4 ZNF740 MTAP EIF4H DFFA EPHB1 LAIR1 CRYZL1 NUP93 SYT12 MORN3 MAX DCUN1D4 CDHR3 B3GALT5 SUMF1 CXCL12 GALNT6 FBXO45 METTL2A RNF31 TIMP2 ADAM12 DDI2 MBTD1 ZNF605 ARK2C SARM1 HELLS SLC38A3 TPRN WIPF2 HIBCH OAS3 CCL21 RD3 TOGARAM2 PEX6 RHOA TGFBRAP1 C15orf40 RNPEPL1 NTRK3 UBXN1 GATD1 FAP TMEM95 VPS52 DDX11 KCNH5 KIAA1614 TRAK1 PGPEP1 NKIRAS2 CEP89 SAMD5 SLC35G1 ARHGEF18 PDK1 FGD1 GTF3C3 CHD5 MXRA7 CD164L2 C14orf119 TIMM17B RNF130 SPRY4 FCGR2A FGF13 TTYH1 MDGA1 GOLGA6L1 TRIM72 TPMT MYRIP LIN52 ANGEL2 SHOX2 CEP250 DLX1 VAMP2 HSH2D ALG11 STARD9 FFAR2 DIO1 RTBDN SLC24A4 POLR2E MYO18A MDM2 TNFAIP8 OPRD1 AK5 CYP11B2 SPDYE16 GEMIN6 LDOC1 PCARE LRRC59 SOCS7 RND2 CNNM1 TNFAIP3 BCL9L CARD16 GUCA1C PLEKHO2 USP7 ERICH1 FBLIM1 ZNF746 GOLGB1 ANKRD11 FAM168B DLG3 TCTN3 ELAPOR1 CXCR4 ITSN1 CORO2B KDM2B CRY2 TNFSF12 OPA3 ERCC4 CLTB PKDCC DNAJC18 RFTN1 RNF215 SEMA4B MLLT10 POU2F1 MRPL42 TRAPPC5 FBXO9 MAP3K12 PTCD1 ZBTB8A VEPH1 NFKBIB CDS2 METTL22 PSMB2 PLA2G2D MTG2 C19orf25 YY1AP1 CGAS SREBF1 SSR1 SENP5 ASTN1 FGF16 SYNE3 ATG13 CAB39L KIF24 TOR2A TENT4B DCDC1 RADIL TMEM200C UBE2G2 ARFGEF3 SPPL2B IFT172 KLB TLN1 GLB1L ZNF142 ADCK5 MESD PTPN23 FLT3LG CEP76 POMGNT1 EPHB4 MKRN3 SLC60A2 ESPL1 ZDBF2 ARID5B BAG1 FNDC4 DERL2 TMT1A FCF1 TMEM178B PEAK1 SNX1 GARRE1 AKT2 SHE CRACR2A FAM193B CSF2RA CNOT12 C9orf85 CHD8 RASGRF1 TSPAN14 GABPB2 ACOT4 MET AP2A2 SIRPB2 PIGT TTC8 WDFY4 TNRC6B POLR3A IL17RE DNHD1 DCTN2 AQP9 GTF2F1 H2BC15 DISP2 TADA2A SLC25A33 DACT3 EZH2 CHTF8 POGK ME2 BOD1L2 REV1 ZBED4 LSM11 SV2C ZNF285 PCGF2 ZNF512B GRM4 C8orf44-SGK3 TMEM138 TMCC2 ZNF268 PRMT6 MATCAP1 GGCX ZNF445 ROGDI PBX1 NOM1 BMPR1A LRRC32 APC KLK2 EHMT1 SERPINH1 DUSP4 CCDC85C KATNIP TBL1XR1 PPP1R12B VSX1 TMPRSS11E MAPKBP1 LRCH3 MINDY2 IFFO1 FAM217B FITM2 ZNF517 KIAA0232 HGSNAT SLC38A12 LRRC58 AQP6 CCDC32 NTNG1 TRERF1 UBASH3B NANOS1 SLC16A2 CSNK1A1 MAS1 MFRP OXSR1 PPP1R11 S1PR3 PEX26 BMF CTDSPL ADPRHL1 COPS7B TTC39A SLC35A2 UBQLNL PAG1 LDLRAP1 RABGAP1L P3H4 PRRG3 GFOD2 ARSB PRLR ORC1 TRIM52 ILRUN CNGB1 RIPK4 MUC21 SYNGR2 MPLKIP TENM4 CIMIP3 USP2 ZPR1 C1orf21 IKZF4 CDH4 CARD8 GPATCH2L ADCYAP1R1 UBE2V2 P4HB OTOR SCN5A PRSS27 DAPK2 DHODH CAMKK2 KRT16 DAND5 DRAXIN PHYHIP ASIC1 NIT1 ZBTB7B TSR1 USP54 AFAP1L1 PTCHD1 SRARP CNTN6 GOLGA6L22 SPRED3 SCAI MMACHC KIF1B ZNF556 MCOLN2 ZBTB8B RBM28 RPS20 TAF1C KCNAB3 KCNA7 CA6 KCNA2 ETV5 DMC1 FBXO33 SSUH2 PDAP1 COPS3 FOXRED1 NLRP1 LGALS9 DCLK1 TTBK2 LYRM7 TRIM56 POGZ MBNL2 GALNT8 SIK3 PATL1 RANBP10 STK32A ILDR1 SOX4 PCYOX1 SPATA6L ADAMTS6 GPI ASAP3 LGALS9B TBCD EFHC1 NFASC ARSG GP6 FPR1 ZFP14 SSTR2 TREML1 XPNPEP3 PDE2A EMC1 ZBTB25 CHRNB4 ZSCAN12 SUGT1 FEM1A SOCS3 BORCS7 ZNF347 VAC14 DNAJB14 SLIT3 TSPAN11 LRRC46 JRK ATG4A RUSC2 SPN TRMT44 TMPRSS11B FMO1 WDR7 MED18 NABP2 NSD1 MED1 CDAN1 PNPLA3 CFLAR ZNF850 AMZ1 IVD GNAI3 PVR CEP55 POLR1C DOP1B PARVB USE1 PPP2R2B BCAP29 ZNF528 WWC1 HEY1 PPM1H NOP2 DDX59 DTNBP1 HYDIN SLC25A16 MRPL57 BTN3A1 TEKT1 NOCT CUL9 CUX2 TUBGCP4 CALY IGF2BP1 EVC2 UNK KDM4B SPRED2 NAV1 HES2 ATP6V1D ROCK2 NKAP CDKL5 TMSB15C BPY2B SLC35E3 CSRP1 RCE1 ENAH ALDH7A1 SORCS1 RAB3IP GPX8 DLGAP4 DRC2 TAOK1 DMBX1 TBC1D30 KSR2 RHO KY ZNF2 TCF7 NT5M KLK6 QTRT1 MAPK1 SLC9A5 SPIB CLDN18 CLSTN2 AGO3 GFOD1 RASSF4 GPAM DMAC2L LRRC8E CEP97 QTMAN MRPL9 B3GNT6 USF1 GALNT10 ADAM28 ASB11 SLC37A3 GARIN3 FCMR LDB1 RHPN2 LSM8 CC2D1B ITGAL HMBOX1 XKR4 PET100 SZT2 KDM3A ADAMTS14 MYO1D CLEC19A SOX12 PTBP2 NCBP3 VSX2 IL1R1 ENTREP2 PROSER3 ETFA SND1 SPPL3 GPR26 FBXO21 RPS25 CALN1 RNF222 BTN1A1 TRAIP SPCS1 FAM153A MAPK8 PDE12 CPM DACT2 TTBK1 KLHL2 AK4 KRT13 SUGP2 DUSP19 KRT72 VKORC1L1 AHCTF1 ADM2 SLC2A10 IL2RB EHD2 HIP1 ZNF23 GPATCH8 CCDC80 GNPNAT1 CMBL SNURF ST3GAL1 MCM2 MPPED2 IFNLR1 TRIM46 APOA5 ICAM1 PDGFRB DPH2 IPPK STK4 TRPM1 RAD23A RBBP4 PRELP LMCD1 MTERF1 ZNF789 SMAD2 FCAR CELF1 RNFT2 PLEKHD1 GCNT3 ZNF726 RAB29 PLXNA2 SERF1B GJC1 RAB40B DBP GNB5 MNMIP1 FBXO28 GCOM1 CYP2J2 DNAH1 DYRK1A KCNK3 ANKLE1 RPAP1 SLC25A20 SPC24 DSTYK INIP TMEM33 RGL3 NOL9 DHRSX MBNL3 EPHA10 GTPBP1 MMAB SLAMF6 NF1 ZNF207 ZFYVE26 ELF4 TMBIM4 WDR13 PIGK PAPLN INA PRIM2 STX5 CACUL1 KCNB1 TSPAN3 RELA PRORP SEPTIN11 POLR1A NCBP1 MYO18B RPLP0 LRRC72 NEDD9 BICDL1 IFRD2 CLDN19 EZH1 PIGP TYRO3 ZNF121 LYPD5 MOGAT3 PIPOX MEIOC TIMM23B LLGL2 TMEM106A ACKR5 PRICKLE3 CCDC125 SLC2A1 MANSC1 FKBP3 TNFSF14 SYT6 MICOS13 EIF4E FLRT2 WNT4 ABHD2 STAT6 BRPF3 LENG8 CEP43 SLC31A1 PENK SNX24 NDUFV3 CNKSR3 CRTC3 AP1S3 EPN1 TTC4 MED16 TNIK CAMTA1 CUTA FUT2 IL5RA CHST12 GCNT2 HSCB GGA2 JPT2 ZNF519 EMP2 ABCF2 CDK5RAP3 KIAA1671 DRC7 HLA-DQB1 STX7 TUBB8 CNTN1 EPS15L1 AP5B1 SYNE2 HAUS3 OXNAD1 LPIN3 RASA4 TCEAL8 SOAT1 IRGQ FGFR1 ZNF562 NOD1 CHIA ZC3HC1 MCRS1 NDUFC2 KLHL14 ABCC12 ZNF704 CPD EPB41L1 ATCAY ANK3 CCT3 ZNF587 WDR73 POLG ZNF778 EPN2 FRRS1L MLYCD PPP1R3B SH3BP2 IKZF3 KDM6A GALNS ZNF275 PPM1L PGAP6 ZNF774 KPNA6 SPECC1 VXN GPR155 ITGA11 B3GNT7 TULP4 PLEKHJ1 GRSF1 APIP PBK EDA SNX33 KIAA1217 SENP8 CAPG ERN2 PPM1F SNRPD1 GPAT4 ABHD11 PRMT7 PCK2 RPL28 CDC6 EXOSC6 CFAP107 ARL10 NCAPD2 ATXN7L2 RSBN1L IL10 MASP1 CATSPERG UBE3D NUP160 TRIOBP EIF2AK1 NDST1 ST8SIA2 TCF4 WARS1 DNAAF19 ACVR2B AP3M1 CACNA1E CACNA2D2 ARID4A STK36 CLN8 GLYR1 COPS5 DUOX1 ACAA2 DGKE HIF3A CASP6 NRAS NTRK2 CORO2A ZNF621 ATP8B2 NPEPPS SMIM26 PPARA ZBTB39 TOM1 EMC10 FAM186B EHD1 H2BC11 DRC4 MTF2 SEMA3G CLPX PLCB3 CEP126 MGLL PDHA1 TMEM92 ATP10A DCAF8 COMMD9 INTS11 RMND5B NKD1 PLEKHH3 GOLGA1 MAVS ARHGAP25 AP2A1 FBXL20 COX19 RC3H2 NBPF10 PARD6G SRCAP REV3L VDR FGF11 NEIL3 RPS6KB1 NDRG3 ZNF557 PTGES B4GALNT2 CPT2 IFT22 NPPC PODNL1 CASP14 SRRM4 SOX11 ARC PLXDC1 MAP3K11 ZFHX2 TOR1AIP1 CDHR5 DOCK8 AR CPEB2 MYLK3 ZNF827 LCOR MIOX DOCK5 FGF14 SPRYD4 EIF4G1 KDM4A HM13 LIG3 EEIG1 JMJD6 CPEB1 PRLHR SAMD3 FNBP1L CDK5R1 MAMLD1 ARIH1 HMCN2 ZC3H14 PFAS DENND4A MPI IRAK4 ZNF431 HS3ST2 MAP3K14 ZNF563 DENND1C MYD88 POLH CPAMD8 SPATA21 C2CD3 NAA40 GSDMA NEK8 DNAJC5 DOCK9 SLC8A1 CDH24 NQO2 BLTP3A TMEM266 PILRA PLEKHA2 PIK3R5 CBX6 CCDC27 MAT2A MTCL2 IPO9 SLC12A8 XIRP1 GPC4 ERAP2 FXN DAB2IP CCNF DLGAP2 HTT ADAMTS13 FGD4 ELF3 CDH17 CCDC142 TRIM58 ST6GALNAC6 PSMG4 SPRING1 HDAC10 CNTROB ALPK3 RAB33B PARP11 CAMTA2 NT5DC2 PLXNB1 C2CD4C UBXN7 ITGA5 RAD51D AGO2 GLB1L2 HAPLN3 PLEKHS1 SH3TC1 ACOT9 MACROD1 GOLGA6L6 PRRC2C FKBP10 ZNF579 STOML1 TJAP1 PLA2G4E GNB1L CLMN PCYOX1L DEPDC5 GAMT POLE KANK2 POTEC RPS6KL1 MRPS17 HEYL LANCL3 CC2D1A HOXA7 PSD4 ZC3H6 MYO5A ZNF891 VSIR ZNF667 ZNF234 BRWD3 MAP7 PPP1R16B RUNDC1 SCN2A GPR65 RTF1 FLII SERINC3 HERC4 CXorf38 LILRB3 STEAP4 SCAMP5 URI1 DENND2A AVPR2 RNF115 CNOT3 C5AR2 ZNF426 MPRIP FARP2 CD84 DNAJC22 PPIL6 NCAPD3 ULBP1 B3GALNT2 PANK3 ABCA13 MROH5 SPTBN4 NPFFR1 CLK3 BCKDHB ETF1 SGSH TECPR2 LARP6 NTPCR SRGAP1 RBL1 KRABD2 PARP14 PLA2G2C APAF1 NR2C2 MPV17L IFT81 SEC61A1 RNH1 ZNF620 ZNF100 CHD4 XRCC3 STIMATE PODN PCDH9 TNFRSF10C RRP8 SLC30A4 ACBD3 SLC35F6 IL6R CES2 TTPAL RBSN FSD2 AP4S1 GATAD1 CISD2 METTL17 POMT2 AKNA KIF6 PDP2 UQCC1 PGAM5 SERF1A CSMD1 PCNX4 ZNF609 ZNF559 LILRB1 L1CAM ACSBG1 EPHB2 PRDM2 FAAP24 NUTM2E ARL11 IZUMO2 PPP2R5B KLRD1 TARS2 TIMMDC1 BTN3A2 KCNH1 RABL2B PIK3CB SLFN13 TIMM13 WT1 IDS RAP1GAP2 NCKAP1 CFAP92 TREML4 RRP7A MYPOP ASXL2 URM1 TASL ST8SIA5 BSDC1 KCNJ6 AGAP2 COX16 SORT1 SLC30A2 OGFOD1 NAGLU BHLHE40 DBNL NDE1 OXA1L ZFR2 KSR1 CAND1 SLC25A45 CSGALNACT1 ZMYM3 GLYCTK FUT6 GVQW3 ZPLD1 GMEB2 DLG5 GSTO2 MRPS10 ANKRD28 MTA3 MAU2 CLCNKB VASH1 SUSD6 SEC24C ZNF385A NGRN NAA50 CYP8B1 FLNA ICE2 BCAS4 ARMCX4 SLCO1C1 ABCD1 CEMIP2
Column: media-9.xlsx-GENE_all-Unnamed_20
Caption: the total 64 miRNAs identified, 50 had targets commonly predicted by all three software (**Supplementary Table 7**)

Genes (633): ST3GAL2 NFATC2IP COMMD9 MESD PPP1R11 ZNF766 UGGT1 MET FBXL20 PAFAH2 YWHAE DDX51 ARL17A YPEL1 HAUS2 MRI1 MYPOP TMEM236 PVR FAM217B CES2 DMAC2L AMER1 EMP2 PPARD ELF3 PPP2R5B HSH2D KIF3A ZNF549 PDP2 PRMT6 DHTKD1 TRPM7 CMBL SLAMF7 PGPEP1 LURAP1 SLAMF6 TRIM72 SPTLC2 RBM8A DCTN5 BHMT2 ZBED1 ALDH3B1 CCDC125 P3H4 EMC1 ABHD2 STX2 NKIRAS2 DUSP19 SUGP2 FUT6 GALNT6 PBOV1 XTBD1 ZNF761 GVQW3 SLC25A45 PDE4C RIOK2 GATD1 TMEM164 VPS26A NOL12 APOL1 FOXRED2 ZKSCAN1 GIGYF1 NDC1 BFAR NUP43 PPP5C KCNB1 GLCE GFOD2 PAICS BCLAF3 IRGQ STK10 LRPAP1 KIAA0319L IRAK4 TRIM56 ZNF665 GNA12 TTBK1 EIF2A IL10 GPATCH11 ZCCHC8 MYCL YME1L1 PHF8 NCAPD2 PIGBOS1 CC2D1B ICMT KIAA0930 GPR155 PLEKHM3 SPATA13 MYOZ3 MPRIP SLC35E3 IFT22 MGME1 MTRFR NR2C2 GUCA1C MXRA7 WDR31 DLG2 SLC12A6 ACBD7 TASL NFX1 PLK3 RAB29 SCAI IL11 SLC2A10 AP3S2 F2RL2 PYCR3 ZNF570 PTGR2 CREBRF TSR1 DHODH HSCB MAU2 FUS FN1 WWC1 ZNF713 INIP SFXN1 C8orf44-SGK3 CPEB2 XIRP1 HHAT RASSF4 SLC7A8 ATCAY SLFN13 EGF PLXDC1 GPX8 AKAP11 LRRC8B GTPBP1 TUBGCP4 FMC1 CBFA2T3 TLCD2 RAB11FIP1 CYP8B1 NDRG3 ARSA IFT54 PGAM5 GIPC3 GMPR2 THEM4 RFT1 POLR3C ZNF2 MAST3 ZBTB24 RAB3B IL23R ADRB3 CD84 XPNPEP3 XXYLT1 CDH4 BAG1 NAA50 ZIM3 CYP20A1 RNF157 FSD2 PILRA RINL ZNF491 RBM3 TCF7 SLC30A7 CPM CHRNB1 GUCA1A PARD6G SLC44A4 HIP1 CD68 GPI RPL7L1 PRKCI CDK20 ATP5PB CEACAM7 ABHD11 HES2 CTDSPL EFCAB5 GK5 MRPL52 VSTM4 SAMD5 DDX54 ZNF530 RSL1D1 CARD16 LRRC74B KIF11 EIF2AK1 DMBX1 LAIR1 CAB39L ATF6 TEP1 TBCK TMC7 ZNF483 TMEM41B GEMIN8 SLC35E1 PTGES MAP1A ZFP14 CRAMP1 TTPAL DPP9 ZNF426 ATG4A TMEM215 SLC4A8 GATAD1 CDK4 PDE7B C17orf75 SLC35F1 AGPAT5 PPM1K ZBTB8A EMC7 PDAP1 SPTLC1 MECP2 CACNG8 TMEM38A SH3TC2 MYO3B PNPLA3 TMEM213 RAB3IP IRF1 FKBP14 RBBP4 PDE7A KCNH6 RUNDC1 F2RL3 ZNF865 AP5B1 SLCO5A1 DOP1B VASH1 WFDC8 RO60 ATP1B4 FANCD2 FBLIM1 PLA2G4E NABP2 RBL1 ANAPC16 ZFR2 LOC102723553 ZNF492 KCNA6 DGKE SHPK MYLIP NDUFA11 GRSF1 CXorf38 DMC1 HEY1 CHMP4C ZNF43 ATG14 TPM3 SPN SMIM14 PML ITIH5 CRCP SDHC ATXN3 GLB1L ZNF814 SCN5A ZNF587 MCTS1 CWF19L1 ZNF557 ZNF568 TMT1A MREG NSL1 SLC15A1 TNS4 JRK LRRC57 TARS2 PRCC DFFA ZNF620 DTNA PLEKHA5 XIAP PSMB2 OGDH PPM1A HOOK3 UBXN7 ZNF329 CACNA1C PIPOX RPL27A ZNF780B MLXIP PEX13 ANKRD16 MYO1C TENT4B PNPT1 PRR11 SNX22 IVD ZNF346 TNFRSF9 ZNF486 SEMA3G STPG4 CYB561D1 COX16 ISY1 PRELP MIGA1 KPNA6 FLT4 ZNF563 NDUFC2 SGK3 CALN1 DEGS1 CCDC157 BCKDHB DCAF10 LILRB1 LDB1 VPS41 ZNF208 RPL28 IGF2BP3 KLB DGKH TRIM14 CMKLR2 FXN MEX3A NMT2 PCYOX1 ZC3HAV1L ZNF333 ORAI2 CGGBP1 EHD2 PRDM2 CACNB1 HEATR5A TPMT ZNF14 TM7SF3 RASSF8 LMCD1 VKORC1L1 NUDC MINDY2 NME6 MRPS16 FFAR2 PDCD11 POLH MRPL57 MRPL30 TRAF3IP2 RTBDN MAVS GSTM3 PPCDC ATM CCR7 VPS53 CACNB2 FAAP24 BLTP3A ADAMTS2 NUP58 DHX33 MLLT6 SPIRE2 ANGPT4 PURB CTCFL GALNT8 DBT TIMM50 ZNF101 ULK1 METTL8 EPB41L1 CPT2 LTBP2 MR1 SLC36A4 RFC2 MMP24 ZNF264 ZNF770 DSTYK RPL15 AKAP5 TNRC6B G6PD MTCL2 TP53I11 NMNAT1 CDAN1 ARMC10 ZNF704 MED26 TRMT61A DZIP1 SCIMP ZNF621 DLX1 MYLK3 GJC1 SLC31A1 LYRM7 DNAAF6 TRMT44 DCAF16 CCL5 JHY NCDN ZNF430 TRUB2 POGK AKT2 CLDN19 MTDH LYPD5 DNAJB14 NRIP2 TRAK1 GNPNAT1 C9orf85 SPC24 HERPUD2 ICA1L GPR65 ESR2 KRABD2 P2RX7 SLC6A4 ARPIN-AP3S2 TXNDC15 METTL6 MAP3K7CL HYPK AGO1 SMIM11 GNL3L GGT6 CIMIP3 TSPAN11 PTGIS OGFOD1 LIAS RBM48 PPARA CPEB1 NXPE3 SLC30A4 ERVV-1 SIRPB2 KLHL14 TRMT2B ZNF234 NOM1 CCDC142 FUT2 SRSF8 NPTXR CTSS ALKBH4 DLGAP4 ALDH7A1 GPR82 ZNF512B CHRNA5 COPA TRIM16 SLC67A2 SAMD8 PLAUR PRRG4 CHD4 IL10RB AIPL1 FGFR2 RASA4 SLC4A1 KYAT1 PTPN14 COX18 ENTREP2 GOLGA1 RRP7A GREB1 NALF2 KRT16 PHC1 OPA3 PAIP1 LPA AIRE FGD4 SYNJ2BP-COX16 TIPE1 CTSB LMO3 MDM4 DIPK2B PDE6A RIPPLY3 SPRY4 POLR1E SEC14L4 PIGK PLAC8 TRIM65 CDHR3 TENM4 EPCIP DENND2A SHOX2 COL27A1 ARGFX CHTF8 CSF2RA ANKH HAUS5 IL17RD PTPRF ZC3H6 ATP6V0C AAK1 CC2D2A GMEB1 KCNE4 KIAA1614 ZNF714 GPR3 HMBOX1 FBXL13 NUDT19 SYNPO2L FASTKD2 CLSPN TOP3A CHST5 CENPN IPO9 HEYL IKZF3 LAX1 ARFGEF3 BMP8B RPS3A GOLGA6L6 NCOA1 ARID1A BRCA1 RNF222 TIPE3 MRGPRX2 TRPM8 SIGLEC11 OGFOD3 ZNF793 NDUFAF7 VDR ABHD18 WIZ PTCD3 TMC5 ELOC PPP1R10 IL18 TMEM106A PIAS2 L1CAM SSR1 CLMN PCDH11Y GFAP CORO2A GOLGA6L1 TAF8 EPHB1 CASP6 KREMEN1 ZNF528 NECTIN1 MEAF6
Column: media-9.xlsx-GENE_all-Unnamed_21
Caption: the total 64 miRNAs identified, 50 had targets commonly predicted by all three software (**Supplementary Table 7**)

Genes (90): QSOX1 OR1I1 ZBTB41 PER1 FGF1 TOR1AIP1 PTGER3 IPO9 MED13L ICA1 SHPRH CCAR2 TRAIP CFAP206 KCNAB2 SV2B CEP290 TBC1D25 TEP1 CCDC38 DNMT1 MTRFR GPR173 C10orf143 NAA30 PLN IDO2 POLK DGLUCY TBR1 RASSF8 MPPED2 LMOD1 VPS33A PHF3 LCLAT1 TRDMT1 HSPH1 FAM199X MCUB USP45 CDH11 GFRA1 RGS12 TMSB4Y MAF RPL37 SLCO3A1 GHRHR RIMBP3C HS3ST3B1 CFAP92 LRRTM2 OR5AU1 PTMA ZNF585B AKT3 KCTD9 UPRT STYXL1 SS18L1 RELL1 FAM135B CCDC141 EXT2 PAPLN DBX2 PLEKHH1 COLEC10 DTD2 DYNLT2B CCDC171 MAPKAPK5 OR10J1 KIDINS220 RNF150 GMNC RAB22A SYAP1 ABLIM2 KCTD15 NIN CFAP20DC SLC6A1 RIMBP3B BBS5 TLCD2 SPRYD4 HEATR6 ZNF324B
Column: media-9.xlsx-GENE_all-Ov_miRNA_EV_8
Caption: the total 64 miRNAs identified, 50 had targets commonly predicted by all three software (**Supplementary Table 7**)

Paper: PMC10245807 (part 3 of 20)
